Paper: PMC11385830
Source: Rummagene, which extracts columns of genes from supplementary tables. Genes are given as human symbols even where the study used another organism, and not in the table's order.

Column: 13058_2024_1888_MOESM17_ESM.docx-0-Gene
Genes (12): CDH1, CREB3L1, FOXO1, GAPDH, HIPK2, ID1, ID3, MXD4, SMARCA1, ZBTB16, ZEB1, ZEB2

Column: 13058_2024_1888_MOESM18_ESM.docx-0-Gene
Genes (7): CREB3L1, EN1, HLX, HR, MAFB, ZEB1, ZEB2

Column: 13058_2024_1888_MOESM20_ESM.docx-0-Transcription_factor_gene
Genes (23): CITED2, CREB3, CREB3L1, DEAF1, ETV1, FOXO1, GLIS3, HIF1A, HIPK2, ID1, ID3, KLF7, MXD4, NFKBIA, SMARCA1, SNAI2, TFPT, TSC22D3, TWIST1, ZBTB16, ZEB1, ZEB2, ZNF300
